Paper: PMC6947934
Gene lists read by software from the paper's tables and supplementary files (Rummagene). Names were converted to human gene symbols, whatever the organism studied; row order is not kept.

Column: mmr-21-02-0883.nxml--Gene
Caption: mRNA expression was calculated using the 2−ΔΔCq method (19). Primer sequences are listed in **Table II**  Primer for reverse transcription-quantitative polymerase chain reactionHOXA9HOXA5HOXA10GNB4SESN3PBX3PLSCR1DAPK1
Genes (8): PLSCR1, DAPK1, SESN3, PBX3, HOXA5, GNB4, HOXA10, HOXA9
